Paper: PMC10868016
Gene lists read by software from the paper's tables and supplementary files (Rummagene). Names were converted to human gene symbols, whatever the organism studied; row order is not kept.

Column: 12985_2024_2307_MOESM1_ESM.docx-0-Candidate_Genes
Genes (97): ABCB5 ABCC3 ACACA ACSL5 ACTL8 ANKRD12 APOA2 ARSL ASPM ATF3 BUB1B CA2 CAPN8 CCNA2 CCNF CD274 CDC20 CDC25C CDCA3 CDK8 CENPF CIT CKAP2 CLCN2 CLIP4 CNTNAP2 CST7 CTSO CYRIA DDX60 DNMT3B DSCC1 EPOP ESPL1 GRB14 GTSE1 H2AC17 HAP1 HLA-A IFI16 IGF2BP3 INCENP KIF14 KIF20A KIF4A KNL1 LAMP3 LGR5 LMO2 LOC728392 LRP4 LRPPRC MCM10 MEST MKI67 MYO1B NEK2 NT5DC2 OPN3 PFKM PIMREG PKN3 PRDM1 PROCR PYCR3 RAC2 RAD54B RASIP1 RFC3 RPP40 RUMY1 SACS SALL4 SCARB1 SECTM1 SERPING1 SLC28A3 SLC8A1 SP110 SPC24 TEDC2 TLR3 TMED7-TICAM2 TMEM117 TNFSF10 TNXB TOP2A TPX2 TRIM22 TRIM36 TRIP13 TTK UNG WDR12 WDR3 XAF1 ZNF761

Column: 12985_2024_2307_MOESM1_ESM.docx-0-Candidate_Genes_1
Genes (82): ADORA1 ANLN AURKB B2M BMP4 BST2 BTN3A1 CCDC138 CCNE1 CDC50B CENPL CHML CIMAP1B CMPK2 CPS1 CREG2 CSF2RA DARS2 DBNDD1 DCAF13 DEPDC1 DHRS13 DTNA EGR2 F8 FASN GAA GAS2L1 GBP3 GGT7 GJD3 HJURP HLA-B HLA-F HRNR IFI27 IFI35 IFI44 IFI44L IFIH1 ITGB7 JAG1 JAK1 KIF20B KIFC1 LAPTM4B LAT2 LRFN1 METTL1 MIA NCAPD2 NLRP1 NR4A1 NUF2 OAS2 OPTN PDE4D PDSS1 PGAM5 PLCG2 PLK1 POGLUT2 PRR11 PSMB9 PSRC1 SAMD9L SAT1 SEL1L SGO2 STAT1 TEAD2 TERT TET1 TMEM141 UBE2C UBE2L6 UCK2 VIPR1 WARS1 WEE1 ZEB1 ZNF614
